Paper: PMC10609874
Source: Rummagene, which extracts columns of genes from supplementary tables. Genes are given as human symbols even where the study used another organism, and not in the table's order.

Column: pharmaceutics-15-02391.nxml--Formulations
Caption: A “thin-film hydration” approach was used to formulate SA-transethosomes containing varying PL90/SDC ratios (**Table 1**)  Composition of various transethosomesF1F2F3F4F5F6F7F8F9
Genes (7): F7 F3 F2 F8 F9 ATP5PF F5
